Paper: PMC8685441
Gene lists read by software from the paper's tables and supplementary files (Rummagene). Names were converted to human gene symbols, whatever the organism studied; row order is not kept.

Column: DataSheet2.xlsx-S2_genes_and_fxns-Unnamed_1
Caption: Click here for additional data file
Genes (70): ADIRF AGTPBP1 AMFR ANTXRL ANXA8L1 AQP8 ARHGAP17 BBS2 BMPR1A CCSER2 CDHR1 CHRNA6 COL14A1 CSGALNACT1 DMRT1 DMRT2 DMRT3 DOCK8 E2F7 FAM25A FNTA FOXD4L1 GDF10 GDF2 GHITM GLUD1 GNAO1 GPRIN2 GRID1 HGSNAT HOOK3 INTS10 KANK1 KCNMA1 LCMT1 LDB3 LRIT1 LRIT2 MMRN2 NAV3 NUDT21 OGFOD1 OPN4 PBDC1 PGM5 POMK PPIF PSD3 PTPN20 RBBP6 RBP3 RGR RNF170 SH2D4A SH2D4B SHLD2 SLC5A11 SLC9A9 SNCG SYT15 THAP1 TMEM252 TNRC6A TSPAN14 WAPL ZCCHC24 ZKSCAN2 ZMIZ1 ZNF488 ZNG1B
